Paper: PMC3551919
Gene lists read by software from the paper's tables and supplementary files (Rummagene). Names were converted to human gene symbols, whatever the organism studied; row order is not kept.

Column: pone.0053496.pdf-2-Unnamed_7
Genes (13): CCL2 CCL20 CCL4 COL1A1 CXCL1 CXCL12 CXCL2 FOXC1 GAS6 IL1A IL1B LIF TWIST1
